Paper: PMC8138465
Gene lists read by software from the paper's tables and supplementary files (Rummagene). Names were converted to human gene symbols, whatever the organism studied; row order is not kept.

Column: fonc-11-671382.nxml--Protein_Name
Caption: selected as key targets. The network contained a total of 20 target proteins ( **Table 2**)  Key targets of STF decoction in the treatment of GCAKT1ESR1HRASEGFRSTAT3ERBB2MTORMAPK1MAPK8PI3KCAMMP9PTGS2KDRMMP2IGF1RHIF1AMETPIK3R1KITCDK6
Genes (19): AKT1, CDK6, EGFR, ERBB2, ESR1, HIF1A, HRAS, IGF1R, KDR, KIT, MAPK1, MAPK8, MET, MMP2, MMP9, MTOR, PIK3R1, PTGS2, STAT3
